Gene lists read by software from the paper's tables and supplementary files (Rummagene). Names were converted to human gene symbols, whatever the organism studied; row order is not kept.

Genes (9): IFITM3, TENT5A, IFIH1, SERPINE1, RHOBTB3, HERC5, IFITM2, ROCK2, IFITM1
Column: fimmu-09-01193.nxml--Gene_symbol
Caption: we infected A549 and the representative p53null cell line A549-KO3 with IAV at MOI 0.00**1**  p53-regulated genes involved in influenza virus life cycleIFITM1IFITM2IFITM3FAM46AIFIH1HERC5SERPINE1ROCK2RHOBTB3

Genes (47): HTR1D, IFITM1, CFLAR, STS, CXCL5, LNPEP, IFITM3, CASP4, RHOBTB3, OCLN, IFIH1, ROCK2, GATA6, IFITM2, CNTN1, PRKCA, ZNF462, BMP5, IL6ST, NUAK2, MLPH, TCIM, PLSCR4, ELOVL7, HERC5, HNF4G, PDE4B, F2RL2, NRP1, CYLD, DOCK10, MMD, GADD45A, TENT5A, INA, CFH, SERPINE1, MAP2, CD38, CASTOR2, EMP1, AHNAK2, N4BP1, RAB8B, TRIP12, ARHGAP29, GNB4
Column: table_4.xlsx-overlap-all_groups_n_50-Gene_Symbol
Caption: Click here for additional data file

Genes (373): DOCK10, EMP1, DNPEP, TMX1, GCNT4, SP100, N4BP1, JADE2, SAMD9, CD164, DCP1A, PLAUR, TMEM123, IL6ST, NAPA, EREG, TMEM62, PSMF1, USP15, PHACTR4, GBP4, SP110, BATF2, ASPM, IFITM2, TTC38, PCGF5, RFX5, ATP10A, PRRG4, TTC3, ELOVL7, SIX1, HDX, GCH1, FYTTD1, ZCCHC2, MT2A, BTN3A3, PSMB9, LGMN, IFI44L, TNFSF10, IFNL1, CTNNBL1, PARP14, PRKCA, NUAK2, LIPA, SP140L, IFNL2, NCOA7, TRIM14, TMEM50A, ATPSCKMT, CCL2, PLAAT4, BIRC2, ARID4B, B2M, NFE2L3, GBP3, RASGRP3, FYB1, TRIQK, XAF1, TAP2, AHNAK2, CYTH1, IFITM1, USP18, GNG5, SAMHD1, PRRG1, TMEM140, GTF2E2, PSMA3, PDLIM1, IRF1, OASL, CASP7, UNC119B, PSME1, TAP1, CTSS, HNF4G, IRF2, ELF1, LGALS9, RICTOR, TMEM109, TRIM21, KIF14, TENT5A, UNC93B1, BAZ1A, CASP4, TRIM22, HERC6, MT1F, NLRC5, ITGA2, HLA-G, RNF19B, TLR3, GBP1, RAB8B, MSH4, OSMR, APOBEC3B, PNPT1, HLA-C, FGD6, IL18BP, BST2, MLPH, SLC2A12, FAM135A, LNPEP, CHMP5, ETV6, PARP10, BTN3A1, F2RL2, CD47, DLGAP5, SLFN5, CDK19, EXT1, BTN2A1, TRIM25, JAK2, APOL1, RSAD2, STAT2, IFITM3, PDE4B, PLSCR1, RBBP6, KDM6A, LAP3, ATP10D, NFATC3, RBMS2, SPATS2L, NAMPT, FMR1, PSMB8, APOBEC3F, MCL1, XRN1, RNF213, OAS1, LGALS8, UBE4B, SHFL, BRI3BP, CXCL1, MX2, WARS1, SCARB2, CASP8, WASHC4, MMD, IFI27, MOV10, TNFAIP3, PDZD8, DTX3L, ZNFX1, IFI6, RP2, IRF7, CD68, NEK7, TRIM56, PPM1K, CXCL11, TGM2, RIGI, PHF11, DBF4B, MB21D2, SLC18B1, TRAFD1, OPTN, IFIH1, NT5C2, IFIT3, PARP12, APOL3, STARD4, PGPEP1, OGFR, BIRC3, RNF122, AREG, TRIP12, MYD88, DSP, TAPBP, PRKD2, CFB, C4orf33, HLA-F, IFIT5, PCYOX1, NMI, OLR1, TCIM, CNTN1, DDX60L, CXCL16, LGALS3BP, SEC24D, HERC5, CXCL10, UBA7, TOMM20, SMARCA5, NUDCD1, TRIM5, NRP1, TRIM26, FST, ZNF107, SAMD9L, RPS6KC1, LMO7, CFLAR, ARB2A, OAS2, LAMP3, PPA1, ROCK2, ABL2, GNB4, HLA-E, TRANK1, NT5DC2, ANKFY1, SCLT1, NUB1, TLE4, CNP, IFI30, PRIM1, ERAP1, IFI35, BMP5, APOBEC3A, PSME2, BLZF1, C1S, ARL5B, CCL5, PANX1, C6orf62, TNFSF13B, OTUD4, SLC71A1, PIK3AP1, IDO1, CDK17, PREPL, ZC3HAV1, BMPR2, CCL20, PARP8, PLA1A, EIF4B, CYP2J2, CSF1, RIPK2, TRIM34, CFH, PI4K2B, IL22RA1, GATA3, NDUFA9, GADD45A, EIF2AK2, PLSCR4, CDKL5, IFNL3, CIRSR, APOL2, RABAC1, SLC7A11, CUL4B, OCLN, ERAP2, ZNF462, UBE2L6, PMAIP1, ADAR, IFIT1, GTPBP1, EHD4, RBCK1, CD274, HFE, NBN, GATA6, BCO1, DUSP5, SLC6A9, IFIT2, LY6E, CXCL8, PBX3, TBC1D14, C1R, CMTR1, PML, FAM111A, ISG20, PARP9, SERPINE1, PDGFRL, JAG1, STS, NECTIN2, IFI44, MLKL, BTN3A2, MAP2, TRIM38, NFIX, CD38, CEACAM1, DDX60, SERTAD1, PLEKHA4, OAS3, CYLD, IFI16, APOBEC3D, KIAA1217, ETS2, AGBL2, ANO5, HEG1, CMPK2, SLC25A28, CXCL5, TDRD7, DHX58, BTC, CASTOR2, UBA6, RRBP1, ACO1, ARHGAP29, NT5C3A, HLA-B, APOL6, BBX, RHOBTB3, MASTL, IRF9, HLA-A, SQOR, STAT1, GPBP1, DNAJA1, HELZ2, PABIR3, INA, NT5E, HTR1D, RHEBL1, MRPL17
Column: table_2.xlsx-overlap-VM_VM_n_396-Gene_Symbol
Caption: Click here for additional data file

Genes (475): IFITM2, EXT1, CD68, GTF2E2, CLIC4, NT5C2, ZC3HAV1, CTNNBL1, PLA1A, CASTOR2, MX2, PI4K2B, NLRC5, PLEKHA4, IFI44, APOL6, ELOVL7, ARL5B, NFIX, RAB26, PLEKHF2, CASP8, PROCR, SCAMP1, DPYD, IFI44L, SLC7A11, AHNAK2, CXCL10, DNPEP, PIK3AP1, BTN3A3, SCARB2, PARP8, CYTH1, NECTIN2, RNF19B, IFITM1, USP25, CMTR1, ACO1, PARP10, DNAJA1, TRIM44, XRN1, TMEM52B, NUB1, DTX3L, LNPEP, CCL2, CT45A2, CFLAR, MT1F, CFB, UEVLD, LAMP3, GTPBP1, DBF4B, RPS6KC1, ZCCHC2, TRIB1, NUAK2, PPP2R2A, NUDCD1, ELMOD2, TRIM56, TAP2, STAT2, GABRE, ITGA2, ETS2, RBBP6, LAP3, NT5DC2, IFNL2, SCLT1, NMI, UBE2L6, USP15, PLAAT3, OGFR, NAMPT, IL15, ATPSCKMT, MCL1, PSMB8, PARP9, HLA-C, NBN, FBLN5, CUL4B, IFNL3, TRIM5, UBA7, APOBEC3B, CDC73, ATP10A, OAS2, ZNFX1, DENND5A, JAK2, ARHGAP21, PSME2, TRIP12, CXCL16, IL7, SP140L, IRF1, RIPK2, CASP1, PNPT1, OPTN, CFH, IFITM3, HOXA7, ST8SIA4, GPBP1, GCH1, PSMB9, RSAD2, NT5C3A, GADD45A, FST, APOBEC3A, ISG20, STRIP2, LGALS8, FN1, TGM2, ARID4B, IFI27, GLRX, PSMA3, PSME1, HLA-F, GATA6, CD47, LGALS9B, NUP50, TTC39B, IL18BP, CLDN1, MAP3K13, BIRC3, ADAR, MRPL17, LGALS9, PPM1K, TRIQK, PLSCR4, MLKL, SEC24D, GCNT4, NRG4, PLXNA2, ANO5, PIK3R3, SP110, CXCL5, RND3, NFE2L3, DUSP5, DHX58, HEG1, IFIT1, SAMD9L, CNP, ERAP1, CALCOCO2, RNF213, ERAP2, NRP1, B2M, WASHC4, IFI16, HIVEP1, TNFAIP3, BCO1, SLC18B1, EIF4B, TBC1D14, KCNJ2, SLFN5, RNF122, MOB1A, RFX5, PRRG1, MT2A, STARD4, TRANK1, GINS1, CYLD, OLR1, NRG1, CASP4, REC8, IL6ST, KLHL24, RASGRP3, PRKCA, TOMM20, CTSS, SAMD9, HERC6, ZNF462, ATXN7L1, FYB1, BIRC2, PLSCR1, EMP1, AGBL2, APOL1, PLAAT4, IFNL1, TLE4, ARHGAP26, N4BP1, SHFL, PANX1, BBX, NCOA7, ARRDC3, PCGF5, GATA3, TRIM38, OSMR, RABAC1, CCL20, APOL2, BMP5, CASP7, TCIM, EREG, TNFSF10, N4BP2L2, UBA6, SPATS2L, IFI6, C1S, UNC119B, CSRNP2, GMPR, PRRG4, BTN2A1, HTR1D, MVP, TENT5A, CCL5, C4orf33, RRBP1, DIP2B, IDO1, C1R, UNC93B1, PABIR3, WDFY1, CXCL8, C1GALT1C1, SIX1, RBM43, LGMN, TRIM14, DLGAP5, IFI30, TMEM123, RIGI, HFE, USP42, PDGFRL, C6orf62, ELF1, TTC38, IL15RA, PGPEP1, HLA-A, IFIT5, PARP14, KDM6A, LIPA, RBMS2, WARS1, PCYOX1, SERTAD1, NEK7, USP28, SPART, DDX60L, TRAFD1, LGALS9C, PRKD2, MMD, APOBEC3D, EHD4, JADE2, IFIT2, UBE4B, TRIM25, TMEM50A, TM9SF2, SFRP1, SH3BGRL, PDE4B, RP2, ZNF107, NAPA, TRIM21, TMEM92, BST2, LHX9, BTN3A2, SLC25A30, PDLIM1, NFATC3, MOV10, F2RL2, SPTSSA, EFR3A, JAG1, MAP4K3, CXCL11, PREPL, CERK, RBCK1, CD274, HLA-E, USP18, FAM135A, OAS1, TMEM109, CXCL1, IRF7, ETV6, SQOR, AIDA, MVB12A, SIPA1L1, TRIM22, LMO7, STX17, HERC5, TLR3, TTC3, FGD6, PLAUR, SAMHD1, PARP12, ARB2A, TMEM62, NIPSNAP3A, OASL, HAVCR1, PML, HNF4G, RHEBL1, PMAIP1, BLZF1, MYD88, CD38, NCOA2, HELZ2, ATP10D, UBR2, IFI35, IRF2, TAPBP, GNB4, ROCK2, CNTN1, BAZ1A, IRF9, TDRD7, CHMP5, CMPK2, OCLN, RAB8B, APOBEC3F, LIFR, CDK19, MAML2, TAP1, APOL3, SLC15A3, SLC6A9, MB21D2, PARP4, MLPH, BRIP1, IL22RA1, GIP, GNG5, SP100, MOSPD1, OAS3, ARHGAP29, MASTL, KIF14, PSMF1, IFIT3, PRIM1, FAM111A, STAT1, OTUD4, GBP4, PDZD8, HLA-B, BMPR2, ASPM, SERPINE1, IGFBP1, PPA1, FBXO6, FYTTD1, ANKFY1, DOCK10, RICTOR, SLC2A12, NDUFA9, CDKL5, MSH4, SMCHD1, BRI3BP, TRIM34, DDX60, MAP3K14, ID4, PHACTR4, CDK17, SMARCA5, SIDT1, GBP1, BATF2, TNFRSF21, HDX, PAPPA, FMR1, LGALS3BP, PBX3, DOCK4, VSIG10L, TBX3, IFIH1, EIF2AK2, ARL6IP5, NT5E, STS, INA, YEATS2, SLC71A1, PHF11, BTC, POPDC1, GBP3, CIRSR, DSP, TMEM140, XAF1, CYP2J2, AREG, TNFSF13B, TMX1, DGLUCY, DCP1A, RHOBTB3, ABL2, LY6E, CSF1, BTN3A1, SLC25A28, MAP2, CEACAM1, BRCA2, KIAA1217, TRIM26, CD164, HLA-G
Column: table_1.xlsx-de_KO3V_vs_KO3M_n_506-Gene_Symbol
Caption: Click here for additional data file

Genes (1410): FRMD6, CFH, DNAJC21, H4C4, SPC25, KDM6A, MBTPS2, HERC5, CDKL5, LRRC66, SMARCA5, BOLA1, CASTOR2, SLC25A10, BCL10, SLC2A13, CENPE, ELP1, YIF1A, HEXIM1, PLEKHA4, DOCK10, ATRNL1, AHNAK2, RAB4A, ZYG11B, FADS1, SRGN, PLAC8, TRIM34, ABHD2, PARPBP, HECTD1, RHOBTB3, RFLNB, PPP1R15A, PHLDA1, RBL2, UBA6, APAF1, HILPDA, SCLT1, IQSEC1, STXBP1, IFT172, SCRN3, SMOX, KIDINS220, RBCK1, APOL1, MACF1, TMEM120A, B4GALT6, NR1D1, ORMDL2, POLR1E, NBEAL1, AFF1, USP18, HCAR2, MYL12A, CA5B, BLTP1, LRRK2, BTBD2, PARP12, MLXIP, TRIM5, CXCL8, PTPRF, MXD1, MAP1B, SQLE, SLC12A2, XBP1, BIVM, ATP6V1D, GNL3L, CYP51A1, CRTAP, ZMYND11, CACNA2D1, PBK, OLFML2A, SERPINE1, STARD4, ATP2B4, EMP1, CFB, PCYT2, TRIP13, ERMARD, LARS1, PANX1, VSIG10, ALCAM, IFITM3, FKBP9, PIK3C2A, TRANK1, FANCF, PIK3AP1, EFNA5, LGALS9, CTNNAL1, BBS9, GTPBP2, RP2, RCN2, ZNF827, COXFA4L3, PSME1, RBFOX3, ZCCHC14, HLA-F, SHMT1, MT1X, TMEM109, KAT2B, COQ9, CD38, AAK1, MYO1D, SCFD2, LTA4H, MAPKAP1, BTC, KNL1, CAMK2D, ODC1, PRC1, RAB40B, SULF2, DIAPH3, ARHGAP18, SBF2, NECTIN2, EHD4, FNDC3A, HDAC8, ZC3HAV1, SMNDC1, MEIOB, SERPINB9, SERTAD1, TRIM22, GNPAT, IDO1, MORC4, STEAP3, NT5C3A, PLA2G12A, SRD5A3, EMP2, HACD2, MAGED1, PNP, ARL5B, ANGEL1, SCAI, PPA1, CRKL, AREG, STRAP, BLOC1S6, HMMR, PCYOX1, DTD1, IFI35, CDC25C, OAS3, SERINC5, CBX5, GM2A, GNAL, CALM2, USF1, BTN3A1, ATP8B1, CABLES2, CCDC167, DICER1, TNFRSF9, HSD17B4, AHR, HOMER2, UBE2Z, PMP22, STS, HLA-E, AGPAT5, LGMN, SH3GLB1, MCM8, MTSS2, MTO1, CTNS, NDRG3, FST, GRB14, ELF1, NBN, TFDP2, SDC4, CAPN2, GTF2E2, TMEM50A, IQGAP3, CMTR1, C3, CIRSR, FADS2, LASP1, SLC25A39, PCF11, HELZ2, AGFG2, ALDH7A1, SLC9D1, NEK2, DHFR, HJURP, IFI6, NDUFV3, BMP5, ABTB3, CCNA2, BRWD3, DNPEP, RTP4, NDUFA9, MMP24, CCNB2, PROS1, MRPS27, SPRY2, NPTX1, BTN2A1, ISG15, TAF7, FAM229B, CDK17, TMEM37, DHCR7, RHOQ, EML5, PRXL2A, IGFBP6, BEND7, DEPDC1, HLA-A, RFX5, RABEP1, IRF2, TRIM16, TNFSF13B, SAT2, SLC29A2, TFPI2, ACACA, ASPM, MYEF2, NUP155, NUAK2, PLA2G4C, NR5A2, CCL2, IRF7, DBF4B, DCAF13, UNC119B, MAP2, PADI2, HNF4G, DNAJA1, NR4A1, RNF114, VPS35L, PPIP5K2, MAPK9, URI1, ACLY, CDC42BPA, CASP3, SCARB2, PRDM1, BABAM1, PSMB10, RAB42, SP140, BTN3A2, ZNF224, IFIH1, SLIT3, ANAPC16, SKAP2, FGD6, PCDH9, H2AC19, EML1, BRD2, LNPEP, RACGAP1, CCDC6, SQOR, PRRG1, UBE4B, EPB41L1, GABPB2, ATPSCKMT, MCUR1, PIGK, RFTN1, HGSNAT, PRRG4, H3-3B, SEMA3C, ATP10D, INHBB, CAMK1D, GDF1, OXA1L, WDHD1, HPGD, SPC24, STAT2, PDGFD, COL4A1, TMEM140, MLKL, REXO2, ECH1, IGFBP3, MLPH, DPYSL3, NT5C2, COQ10B, GADD45B, GTF2I, PSMA6, NSMAF, GATA6, ATP7A, UACA, IFI44L, NFKB2, ACSL3, TPBG, SP100, ZBTB43, CD68, ARHGEF39, ITGA5, CXCL16, VPS41, NCAPG2, MDM2, GUF1, POPDC3, TRIM26, TRIM38, UBR3, GCNA, ZMYM1, JAK2, CEACAM1, RBBP6, HERC1, DCLK2, PRKD2, EZH1, AZI2, NUP188, TSPAN6, IL18BP, SEPTIN9, RNFT1, FKTN, SIX4, POMT2, PML, FASN, CEP78, DYNC1H1, SH2B3, ITGA6, BBS2, PALLD, NOC3L, CUL4B, LPP, ARRB2, RAB3B, EREG, CTSA, SRI, PADI3, CYTH1, BATF2, STAU2, SOX9, RBMS2, ANKRD28, HEG1, DHCR24, FSD1L, CLCC1, PSMD12, WDR54, UTRN, LZIC, MT2A, ARAP2, PON1, PABIR3, MSH4, CLCN7, CD99L2, RRM1, PDGFRL, ETV6, CENPF, GCH1, MBOAT1, APOL6, LAPTM4A, RHEBL1, COPG2, ETFDH, MYCBP2, TCIM, HIP1R, TNKS2, MAP4K4, TRIM56, BAIAP2L1, ASAP1, PATL1, H4C5, F2RL2, DDX60L, IPO5, KIF3C, MBOAT2, MIF4GD, HMGN2, TMX1, HSD17B7, SPATS2L, DHX58, PGPEP1, ATG2B, TOPBP1, FAM149B1, MAVS, SEH1L, IFNL2, BCAS3, NR4A3, DLL4, STAMBPL1, DPH5, CXCL1, NUP210, SLC37A1, CD47, CYP20A1, PLAU, PLK1, MSMO1, HACL1, TRIM21, NHEJ1, NCOA7, H2AZ2, FAS, CRYZ, ASPH, IFI30, CASP8, FAM120A, LRPPRC, RNF141, STC1, PDXK, SHFL, CYP2J2, SRR, AKIRIN2, LMO7, SLC4A7, MIER3, CSF1, SKIC3, TLR3, KLHL4, NIN, HIP1, EIF2AK2, IL6, HSD17B12, ATP9A, FANCD2, MIB1, ABCC2, IL32, TALDO1, MGAT5, C1R, CEP192, PRPF39, HIVEP2, GGCX, PSMF1, LAMP3, MXRA7, FOXN3, TBL1X, PRKAA1, LAP3, FAM220A, PRKCA, XYLB, GCLM, AGTPBP1, CLDN23, WDR17, MMAB, SHCBP1, H1-0, VCAN, BBS4, FAM171B, GFRA1, RAB10, FSTL1, PDK3, ZBTB33, C1S, SC5D, UBL7, TPGS2, CAP2, STOX2, DDX60, APOBEC3D, AHCYL1, TP53I3, KLHL23, ACSL4, KIF15, ITGB1BP1, PPFIBP1, IFNB1, ARL3, PERP, CHD2, ZFP36, SHTN1, APOBEC3B, PLXNC1, BBX, SLC16A6, PSME2, NFKBIA, CDC14A, TMX4, ARMC1, IRF9, SLC71A1, NUP43, TMEM230, CCNDBP1, POLD2, CDCA7L, IER2, ATAD2, APEH, SYAP1, MTMR12, CREBBP, SORT1, SUCLG2, CNTN1, MFGE8, NFKBIE, TRAF1, GNAQ, IMPDH1, LSM4, ANGPTL4, RGS2, TOR1AIP1, BRI3BP, INA, MOB3A, PLSCR4, CCNL1, ELOVL5, DSN1, TLR6, LRRN3, OSBPL8, HLA-G, IAH1, EEF2K, GALNT11, MCL1, UBE2L6, CEP20, APOBEC3F, SLC30A9, PRKX, FITM2, SLC9A2, DOCK5, ATP10A, FYB1, DUSP5, MORC3, HIBADH, FAM20B, IFIT5, CHM, CHD8, EIF3L, PTOV1, SLFN5, TRIQK, LNPK, CPT1A, NMI, H1-3, GCNT4, LATS2, METTL2A, PDHA1, PHF11, SNX13, TAF15, HSDL1, SERPINB1, MAP3K8, DYNC2H1, BCKDHB, STK38L, NFATC3, IL18, CCNI, MAP3K20, BLVRB, APOH, IFT80, JUNB, GPBP1, CD2AP, KDM7A, PIR, TTC38, PHKB, XDH, MPP1, KCNJ16, UGGT1, ARHGAP35, TGFBR1, MVK, RBL1, HLA-C, STK39, FAM168B, NALCN, TOP2B, ARHGAP29, FRS2, BAG1, RB1CC1, GAS2L3, PITRM1, H2AC4, GMCL1, IL7R, APMAP, CTPS2, PBX3, CIT, LGALS8, SP110, AR, ABR, CHD3, FDFT1, GPR180, CHMP5, ABCC3, YTHDC2, OSMR, ATL3, PPP2R2C, ZFP36L1, TGM2, CDK5RAP3, ARHGEF28, VWA8, PC, GCSH, DCTN2, SEMA3D, PDE10A, WHAMM, ALDH6A1, HLA-B, TAF9B, SCN3A, TOMM20, HADHA, WDR12, DKK1, TMEM123, GADD45A, CNTNAP3, SAR1A, CNTNAP3B, PTPRG, CSKMT, CYLD, INPP5A, CIRBP, CYP4F3, NEK7, UBASH3B, LGALS3BP, BMAL2, SLC16A13, DLGAP5, RNFT2, BNIP3L, PRIM1, JADE2, NAV3, SHOX2, SBNO1, ARPC1A, PARP14, BICC1, PREPL, NUDCD1, GLT8D1, KIF4A, CYFIP1, ISYNA1, STYX, NAE1, CASP10, PI4K2B, GPATCH11, SETD7, RET, TRIM69, IL6ST, RNF122, H3C11, HSD17B14, DET1, FAABTP, LRCH1, TTLL7, NOL9, PRR11, SANBR, PLSCR2, MTR, VEGFC, HERC6, SESTD1, STK32B, ZNF584, CDKL4, RABAC1, DSP, NFKB1, SLC25A28, IFITM2, KIF14, GABARAP, TPCN1, ELOVL7, MFF, TM4SF20, METTL2B, SLC18B1, ISG20, RIGI, APOOL, STRADB, POLR1A, KNTC1, MEGF9, SCD, RARS2, ULBP1, IMPA2, TMEM168, GBP2, CSNK1G1, RAB9A, CASP4, JUN, ZNF107, MYO5C, ITPRIPL2, MASTL, FMR1, SKA2, AMZ2, DCLRE1C, SEMA4G, ANKEF1, NBEA, FIG4, GRAMD1B, CCL20, TAPBPL, RSPRY1, ADGRE1, MT1F, TNFAIP6, KIAA1549L, GPSM2, RDX, DDB2, NEBL, TMEM170B, TIMM21, FYTTD1, CELSR1, PCGF5, PSMB9, GTSE1, MT1M, PTGER4, EXT1, DFFA, TTC3, RAB8B, CREB3L2, NKX3-1, RIPK2, PLSCR1, DLD, NUB1, CFLAR, ARB2A, PMAIP1, NHLRC2, MAPT, PSAT1, PABPC4, BABAM2, UNC93B1, TMEM181, LRRC28, NAV2, RRH, PFKFB3, H2AC12, RPS6KA6, SLC2A12, ERP44, XAF1, NOCT, IFI44, CDON, TAPBP, DUSP16, CENPW, CLTRN, GLTP, AGBL2, SLC33A1, KATNAL1, C6orf62, TRIM14, CENPI, EFHC1, GSS, RUBCN, SNRNP200, DCAF5, ADGRG2, NT5E, ELOVL6, MB21D2, CTNNBL1, TSPAN13, NFIX, ETFB, ATP4A, CAD, IL18R1, HACD3, AAAS, NEU1, SLC29A3, TM7SF2, IGF2R, AARS1, HP1BP3, APOBEC3A, STEAP2, DTX3L, PARP9, GBP4, CACNG4, SERPING1, SLC25A11, TTL, COQ5, TNPO1, RNF213, FOXRED2, PI4KA, MYO5A, RPS6KC1, RRAS2, DIS3L, SLC25A16, ITGB8, FAM171A1, LRP6, ACSM3, TLCD4, ZNF462, CCL5, B4GALT5, SLC25A3, H4C8, CALU, OSBPL9, IFNA13, ABHD4, TMT1B, PDZD8, B2M, PPM1K, HES7, PEX1, FAM114A1, JUP, CSTF3, CENPP, MOV10, CENPA, CTDSPL, PNPT1, PHYH, MYH9, EPHX1, MCM6, EIF3F, NIT2, TAP1, PAPSS2, MMUT, PLCE1, CTSO, STRBP, UBFD1, GNB4, RBM7, EIF4E3, ARID4B, ERMP1, FBXO17, TNIP1, FAM135A, HLTF, BTN3A3, TMEM62, AK5, SLC6A9, GALNT10, SP140L, NDUFS1, FARP1, APPL2, ANKRD22, N4BP1, C5orf15, TOP2A, KIF1C, WDR35, ATXN7, MAN1A2, MUC1, DOCK11, ADAR, GXYLT2, RICTOR, IARS1, TM4SF18, DCAKD, COG5, SLC30A7, NCAPD2, CDK19, INVS, MOCS2, ATP5PB, LSS, MYD88, C4orf33, SUMF2, UBR7, ETS2, SLC47A1, CNP, NIPSNAP1, CDCA3, GOT1, CYP24A1, TARBP1, MFSD6, IFIT3, EGR1, GLS, IFIT2, RND1, WARS1, OAS2, RRBP1, EBP, PRKAA2, NUDT3, NT5DC2, ADGRA3, SEMA3E, LIPA, PARP8, USP12, ZFP36L2, ERAP2, CTSS, AGL, ITGB1BP2, PHKA2, TNS4, ATP6V1A, HCAR3, PTGR2, RASGRP3, NAMPT, AHNAK, XPO7, CPLANE1, CXCL5, CD274, RAP1GDS1, BCAT2, SLC7A11, STX8, IFT22, SSRP1, KLHL5, ABCC4, TGFBR2, MRTFB, IARS2, MTCH2, BTN2A2, BAZ2A, C1QTNF1, ITGB4, STAT1, CASP7, NIPSNAP2, IL4I1, TRAFD1, TBC1D5, ARRB1, KRT80, TLK2, CP, BIRC2, GATA3, DCP1A, UBA7, UBL3, ZBTB8A, MAP7D3, NARS1, PHACTR4, NAPA, ASF1B, GNG5, DARS2, SND1, TKT, PAQR5, CITED2, TEX2, WASHC4, RPGRIP1L, KCNMA1, RPS26, HKDC1, IFIT1, SEPTIN10, TRIP12, IFI27, NSDHL, KIAA1217, NLN, HMGCR, OAS1, SGK1, SARS2, CPNE8, MT1A, RYK, BLZF1, OPTN, ATF3, SIX1, OTUD4, POLR2B, SMURF1, SMN1, IPO4, SERPINB8, ACAT2, CD164, NR4A2, SAMD9L, RSAD2, PKDCC, SEL1L3, B3GNT2, TRMT2B, NLRC5, PPP1R15B, EEA1, MMD, ANXA1, BMPR1B, ATP6V1E2, HTR1D, CS, S100A4, ERAP1, PER3, GALM, PPL, ADAM23, MYO9A, RHNO1, GBE1, PDLIM1, TOP1, MVD, ZCCHC2, MYH10, NBPF1, FBXL20, BAZ1A, OSGIN2, NFKBIZ, TNFAIP2, TRAK2, TDRKH, NEDD9, PSMA3, DYNC2I2, PDE4B, EHD2, NRP1, PPIP5K1, CPPED1, TMEM14C, CKAP5, KLHDC2, BMPR2, IL22RA1, DNM1, RNF19B, BLTP2, PLAUR, AFAP1, ANAPC5, GBP1, USP22, SCP2, SLC25A6, GTPBP1, HAPLN3, DPYSL5, SNX14, CTSD, CDH4, IFNL3, ZCRB1, ACER2, NAXE, LONRF2, ACP6, HDX, MRPL17, PMVK, ITGA2, ROCK2, TAP2, CXCL2, CD55, TKFC, FECH, TRPC1, PDE3B, IDI1, BST2, PSMB8, ITGBL1, MBD5, CMPK2, RUSF1, MX2, TNFSF10, SFT2D2, FAM111A, ABCB6, ICAM1, DPY19L3, BLM, ETV3, USP40, ADAM9, NFE2L3, PXMP4, EIF4B, NUPR1, CXCL10, TANK, ANO5, ME1, DHTKD1, PPP2R5C, SAP130, SLC35E3, SLC22A3, OGFR, DMXL2, SLC25A15, PLA1A, PTPRS, TBC1D14, ACAD11, CLPB, RNF130, MAPRE2, FOCAD, TMEM97, MLH1, PIP5K1A, OLR1, TNFAIP3, IFITM1, ANKFY1, MTOR, BIRC3, XRN1, HS1BP3, SAMD9, ZER1, MT1B, SLFN11, IFI16, TENT5A, BST1, H2AC21, NEIL3, PCCA, MPDZ, GABRB3, FAT1, ABL2, MALL, RIPK1, APOL3, IDH2, MPV17L, GSR, CDKN3, WASHC5, SMC2, TLE4, LRIG3, GBP3, PLCXD1, ACAT1, GLCCI1, ESYT1, RCOR1, DYM, HEATR9, MT1E, LPIN1, SMARCA1, LSR, KCTD3, GCA, IFNGR2, OASL, HELB, AGBL5, ACSS2, IMPDH2, PLAAT4, YIPF4, ABCA3, GRB10, SAPCD1, RRS1, DOCK1, RNF157, GCLC, CETN2, PDE1C, IRF1, TDRD7, SLC49A4, ILF3, ATP6V0A1, LACTB, BCO1, GBP5, PAK6, LONP2, SOD2, DERA, USP15, VAT1, OCLN, CPNE2, ABCG2, ADD2, OPA1, CXCL11, LY6E, HTRA1, IRAK2, SLC35E1, GRINA, ACO1, ACADSB, PYGB, PARP10, HABP4, UPK3B, ERG28, CDCP1, ALDH3A1, TRIM25, SEC24D, CHMP2A, TMC7, OSGIN1, HELLS, HFE, JAG1, IFNL1, IPO8, ITGAV, KLHL27, TMEM87A, USP34, FLVCR1, NUBPL, PRKDC, ZNF280C, DOCK7, APOL2, FH, NCF2, HBEGF, CMTM4, ABCD3, CEP55, TNFRSF10B, FAP, MSI2, NUP133, ACAA2, ZNFX1, FTO, MTMR11, PCMTD2, NFAT5, ALDH3A2, RASSF5, FDPS, HOOK3, PRKAR2A, TOB1, AVIL, SAMHD1, PRPF8, TCP1, UFSP2, INSIG1, ETS1, SLC25A5
Column: table_1.xlsx-de_A549V_vs_A549M_n_1508-Gene_Symbol
Caption: Click here for additional data file

Genes (966): EFR3B, GOT2, SPP1, WDR43, FUS, HMGCR, ANKH, LANCL1, KIF18A, SMN1, MICAL2, HSD17B11, TMEM106B, RAP1GAP2, NABP1, RAB26, KRAS, OTUB2, CSTF2, RPS6KA5, ETFDH, S100A3, B4GALT5, GPR141, NUCB2, NRP1, IQGAP2, RASAL2, IL6ST, MAGI3, EDEM3, NUP93, DEPTOR, VLDLR, CNTNAP3, HIF1A, LAMA3, NRG1, HSDL2, MARK1, PLK2, MYO5C, LIMS1, MMD, TSPAN7, METTL8, TUG1, ANXA3, SUMO1, PROCR, HEATR5A, PDE8A, LPIN1, HCN2, ADD2, CDH4, SOCS6, FGL1, SLC7A11, PEG10, SESN1, CRIP2, ST6GALNAC1, SH3BGRL, SEL1L, MEST, BTG2, PHKB, INPP4B, GPX2, TENM2, EPB41L4A, ATRN, SSBP2, SKIL, FOXA1, TRIP12, SCEL, EDA2R, BABAM2, RDX, KIAA1549L, CEMIP2, ARF6, ALPK2, HMGN5, FMN2, TGFBR2, CPD, NT5E, GPR37, PLD1, DCP1B, CDR2, FLRT3, HYCC1, HABP2, PPM1D, BMP2K, FA2H, CCBE1, PRXL2A, ANTXR2, TBC1D8, TP53I3, DDOST, DBI, DPY19L3, NRIP1, BMP4, LRRCC1, NRG4, POC1B, ADAM17, MBNL1, EMC1, RICTOR, ZNF641, ZNF462, OLA1, CCNG1, SLC35F6, SIDT2, GNB4, CAP2, MDM2, ABCC2, SULF2, PDE3A, SLC20A1, TTC6, ATF6, EPB41L4B, TGFBRAP1, SREBF1, SVIL, VCAN, DNAJA2, CCDC198, SPTSSB, GSPT1, HLA-DMB, CDH2, DAB2, PRR15, PRKAR2B, IFITM2, NRP2, PLIN3, SLC9A2, GCC2, HS6ST2, PADI3, HDLBP, COL4A1, COPS8, DYNC1I2, LUZP1, UBE2E2, FSTL1, BAMBI, CRYZ, ACP3, TSKU, TM4SF20, DCLK2, RHOB, SMIM14, NPC1, MPV17L, ATRNL1, NR2F1, CCNYL1, TCF4, ARID5B, BMP6, GPD2, ATP6V0A4, SH3BP4, LGSN, CELF2, AIG1, CCN1, PTPN13, FMN1, CACNA2D1, ATL1, AEN, DGKA, TC2N, C4BPA, PNMA2, PLCE1, NOVA1, EMP1, AHNAK2, SPNS2, PCNX2, CLDN1, ST8SIA4, EGFR, CCDC93, NF2, TMCC1, STEAP3, HKDC1, CPM, ITGB4, APBB1IP, SYT11, HERC5, NPC2, ARSK, KITLG, HTATIP2, BUB1, TRIML2, NIP7, PAM, NME8, FNDC3B, PLA2G4A, CFH, MMP7, VPS35, SPDEF, ZNF680, SLIT3, SLC6A6, PLCXD3, TMEM87B, MTMR11, XRCC5, RIF1, ZNF708, ID4, ANKRD18A, STEAP2, ACTA2, EEIG1, KCTD6, PTPRD, MOB1A, NUTF2, TMEM205, COCH, ERGIC1, RBMS3, SEPTIN10, STS, BCAT1, CSGALNACT1, STEAP1, PDE10A, TAOK3, B4GALT6, CXCL5, HERPUD1, EBP, MGAM, FGF2, PKP4, CTNNAL1, CORO1C, ASNS, FGB, MYO1D, EPB41L2, SLC22A23, TMTC2, STC1, NXN, ENTPD4, NMT2, B4GALT1, MCUR1, ARL2BP, COL4A2, TMEM230, NFKB2, DSC3, CAB39, KLF6, TP53, HSPA4L, IGSF10, FRMD6, TSPAN13, ANG, SRPX2, ELOVL7, CD38, TUBB6, NUMA1, DNAI3, TTL, XBP1, DPYSL3, GFRA1, ACSL4, ID1, SNTB1, SLC7A6, PLAC8, GALNT7, CTSC, CAMLG, ANKRD29, PDK1, MRPS5, GLI2, LPCAT1, AHNAK, CCPG1, CDH1, ORC4, KIF13A, SPTSSA, JAK1, NTAN1, ARRB1, RAB10, RARS2, SOAT1, MKLN1, NDUFS1, F2RL2, MEGF9, CCT4, EAPP, CYB5D2, TPM1, DPY19L1, CHRNA7, DYNC1H1, INSIG2, GAB1, LOXL2, FOXF2, TFPI, ERN1, TDP2, P3H1, COL5A2, TCTN1, RPN2, REV1, ZBED2, ATIC, BZW1, SP100, SERINC5, TBCK, LHFPL6, TUBB2B, PALLD, ASCC3, CDS1, BTG1, GASK1B, DDB2, CEMIP, BMP7, HAVCR1, CMIP, CP, SIRT1, NCKAP1, LRRK2, AGAP1, FBN2, EIF5B, SHCBP1, TCIM, RIGI, TENT5A, TFPI2, ELL2, STT3B, UCP2, MYO1B, C12orf75, SLITRK5, SERPINH1, FDXR, GCA, FAM111B, PXMP2, PAQR5, CASP4, ABCG2, SPATA18, TOX, ZFP36L1, HPGD, EFEMP1, RRM2B, NOX1, CLVS1, ARPC2, PNPT1, SEMA3A, AAK1, EPS8L2, SLFN13, OPN3, FHL1, FRMD4A, CLTRN, MGLL, PDE4D, HAUS6, UNC5D, DUSP16, MYOF, TJP3, TANC1, ANKRD18B, SMOC1, HNRNPA3, PTPRJ, ADK, FN1, LGR4, SNRNP200, MALT1, STC2, KRT8, IWS1, CYP4F12, ABRACL, ZNF280D, N4BP1, EFHD2, FDFT1, AKR1B1, FXYD5, KCNMA1, SVEP1, HSPH1, UGT1A1, UGGT2, MTX2, NCK2, ELK3, EMP3, TIGAR, FBXO27, DARS1, SERPINI1, ZDBF2, ZNF711, NAMPT, BRWD3, P3H2, NSUN6, MARS2, NFATC2, TNFAIP6, UBE2F, NRCAM, DKK1, SYCP2, JUP, FGA, ZNF430, CWC22, FASTKD1, DPYSL5, POPDC1, TBC1D2, GNG4, THSD4, SYTL4, PTGR1, AMOTL2, AHR, RNF19A, TOX3, PDE8B, UNC13A, MSMO1, HAT1, WNT7B, RNF182, CNOT1, CYLD, CNKSR2, ATP1B1, TGFA, HACD2, P3H4, SLC35A5, KLF10, ATP2B1, NEDD9, ADAM10, CDH6, PLSCR4, RRAS2, CAPN2, GPCPD1, TMEM52B, RRS1, FAM13A, LRRFIP2, TIPARP, CDCP1, MANSC1, RAB3D, NOSTRIN, HTR2B, PLEKHA2, CADM1, LHX9, PALMD, CD55, CFLAR, ABHD17C, CA8, GCNT1, SNTB2, ENTPD5, ARL5A, GPRIN3, BRINP3, AKIRIN2, PPM1L, AMD1, CITED4, FXYD6, PLXND1, MAP4K4, GBE1, TMSB4X, PDLIM5, DENND4C, HAS2, GAREM1, CYP1B1, MUC5B, MRPL50, ABCA12, ITSN2, KDM3A, LLGL2, SRC, YWHAQ, MAP3K14, IL15, USP53, HDAC9, ACTR3, TRIM6, ADGRG1, RIMS2, CDKN1A, HSD17B7, FSCN1, CD44, USB1, NEDD4, NLN, KIF3C, STAMBPL1, IRS2, DOCK3, GADD45A, PDE4B, SERPINB8, CASTOR2, ITGBL1, EHF, ARL4C, ENPP1, MAN1B1, EPHA5, GALC, MEIS2, CDON, NUAK2, APLF, WDR62, NDUFB3, ADGRL1, GCNT2, PLCG2, CUX1, MAP1B, NCAPH, GTF2I, MAOA, ZNF431, ARRDC3, CYFIP2, ITIH2, NAE1, ITGA6, CPS1, XPR1, AP1G1, DENND5B, ZNF197, RHPN2, ARHGAP29, PROS1, NNMT, LRRFIP1, DNAJC10, CCNT2, KCNT2, PSMD14, LNPK, CHRFAM7A, MCM6, ACO1, RHOBTB1, ARHGAP12, MLPH, VPS54, SLC12A2, MTHFD2, MCU, FAS, C3, GALM, BMP5, NFE2L2, SCN9A, TSC22D1, RASSF9, HMGCS1, HNF4G, SORT1, ABCB1, RBM24, GRB10, IFITM1, CNTNAP3B, CLU, AQP3, MPP1, EMB, CCT7, APOH, ALPP, ZNF516, RABL3, DOCK4, KIRREL3, GANAB, PDE1C, ZNF608, ZNF675, AGR2, TMBIM1, CLEC2D, PRKX, PRKCA, CDKN3, DCBLD1, TXNDC9, HTR1D, PELI1, CD24, EFHB, ZNF266, DPY19L4, CFHR1, PCDH9, PHTF2, MUC5AC, TM9SF1, STK39, ATF2, CCDC88A, AMOTL1, KCNJ2, NR4A2, MAP4K3, LNPEP, BDNF, FAM89A, ZNF260, MARCKS, LRRC8D, LAMC2, MARCHF7, BMAL2, RTTN, NIF3L1, FAM107B, RAB3B, STK32B, QKI, PTGS2, SLC7A2, NLRP2, SOCS2, CLIP4, ISOC2, TSN, NEIL3, INHBB, LPGAT1, MYH15, RIN2, THRA, COTL1, BMPR1B, ETV1, TMEM144, PPM1H, TMEM131, TIMP2, SLITRK6, TM4SF19, BAX, MCTP1, PDE3B, NCOA1, CACNA1D, LACTB, HIPK2, SERPINE1, KARS1, FMNL1, TMED10, FBLN1, CLASP1, SLC2A13, FOSL2, CHGB, CCND3, WWOX, FGG, DUSP6, LIPC, HJURP, DPYSL2, TLK1, SLCO4A1, RAB8B, SLC35F3, LUM, IFITM3, TPM4, STRA6, GLS, TNFRSF10D, VIT, STRADB, NET1, CTTNBP2, CA5B, GLO1, SYT1, ARHGEF28, DNAJC12, RALB, ACTN4, UGCG, SLPI, PRTFDC1, NRXN3, PPP1CB, NHEJ1, IDH1, HEXA, SOX2, ACAT2, JADE1, PPME1, POLH, ANKRD10, RBMS1, PAN2, INSL4, SOX4, MYBL1, CAMK2N1, ITPRID2, ZC3H15, RBKS, LDAF1, LRP6, FBXL20, APOL2, OCLN, ATP5MC3, TM4SF18, ANKRD27, BICC1, CDKN1B, SFN, TLCD4, EIF4E3, ERG28, GABRE, BCL2L15, DCDC2, GCLM, RPS27L, CNTN1, INA, ITGAV, ROBO1, ERMP1, FILIP1, AGFG1, PTPN14, PLD5, MAP2, RDH10, BMPER, CYB5A, MFSD6, ITGA3, ASNSD1, GPR176, AADAC, POF1B, FMNL2, ZNF22, IFIH1, UTP4, STK26, TNFRSF10B, STEAP1B, HGSNAT, ANTXR1, FKBP10, NEK6, NEK9, SPTBN1, SLC23A2, GPRC5B, RGPD6, SOX9, WASF3, RAB3IP, SORL1, PLEKHH2, PHAF1, KSR1, ROCK2, MOSPD1, GDF15, PRKAG2, PLXDC2, PKDCC, CELSR2, CYP4F3, VTN, PRICKLE2, GOT1, MYH10, PLAU, RASEF, IPO8, ANKRD30A, TTLL4, LIN7A, ZNF319, ADAMTS9, STARD7, RGPD8, CD9, AARS1, CEACAM6, TTC17, SQLE, MITF, IBTK, KRT18, NIBAN1, ARHGAP18, ALPG, RNF43, ZNF114, HGF, SLC35F5, SLC22A3, NBEAL1, PSAT1, SF3B1, FEZ2, RPE, WDFY1, AP3B1, SLC39A8, IGFBP7, GUCY1A2, WIPI1, HSP90B1, COQ10B, NAV3, HEXIM1, NTS, ARFGEF3, RNF149, ZNF551, FHOD3, SUCNR1, SYNE1, GSPT2, AJUBA, HSD17B14, GORASP2, DUSP1, CAST, PLCH1, KLHL23, TGFB2, CUL3, RHOBTB3, RAB3GAP1, GRHL3, ELMO1, GJA1, SRPX, CHL1, GFPT2, NR5A2, NTN4, SLC7A5, DOCK10, ANAPC1, AK5, LARGE1, CPNE4, TBX18, EPHB2, BCL2L1, ID3, CRY1, TYMS, MORC4, CSNK2A2, CYP4F2, RSPO3, MTUS1, RIMKLB, SHROOM3, EYA4, KIRREL1, RARB, SLC27A2, SESN2, CAVIN2, GATA6, ADAM23, ALPK1, DDX18, SYT13, PLXNA2, NCSTN, SERPINE2, CALM2, GFPT1, AGPS, AXL, DCTPP1, TNFRSF12A, UBASH3B, CALCRL
Column: table_1.xlsx-de_KO3M_vs_A549M_n_1020-Gene_Symbol
Caption: Click here for additional data file

Paper: PMC5990591 (part 1 of 2)
